Paper: PMC8020982 (part 6 of 7)
Gene lists read by software from the paper's tables and supplementary files (Rummagene). Names were converted to human gene symbols, whatever the organism studied; row order is not kept.

Column: media-6.xlsx-pbmc_M2_MoMa-Unnamed_0
Caption: cell type for BAL samples, and 260 DEGs per cell type for PBMC samples.(Table S5,**S6**)
Genes (272): ACTG1, ADAR, AHNAK, AIF1, ALDH2, AOAH, AP1S2, ARPC1B, ARRB2, ATF4, ATP6V1B2, BCAS4, BNIP3L, BRI3, BTF3, BTG1, C1QA, C1QB, CALM2, CALR, CAPNS1, CCNI, CCNL1, CCR1, CD163, CD4, CD44, CD48, CD52, CD63, CD74, CD86, CDKN1C, CFD, CFP, CIRBP, CLU, CNPY3, CORO1A, COTL1, CPVL, CRTAP, CSF1R, CST3, CTSH, CTSL, CTSS, DMXL2, DUSP1, DUSP6, EEF1A1, EEF2, EGR1, EIF1, EIF2AK2, EIF3A, EIF3C, EIF3F, EIF3L, EIF4B, EPSTI1, EVI2B, FCGR3A, FCGRT, FCN1, FGL2, FGR, FOS, FOSB, FTL, GBP1, GBP5, GLUL, GNAI2, GNAS, GSTP1, H3-3B, HADHA, HBA1, HBA2, HBB, HCLS1, HLA-C, HLA-DMA, HLA-DMB, HLA-DPA1, HLA-DPB1, HLA-DQA1, HLA-DQB1, HLA-DRA, HLA-DRB1, HLA-DRB5, HLA-E, HLA-F, HSP90B1, HSPA5, IER2, IER5, IFI27, IFI44, IFI44L, IFI6, IFIT1, IFIT3, IFITM3, IRAK3, IRF7, ISG15, ITGAX, ITM2B, ITSN2, JAML, JCHAIN, JUN, JUNB, KLF10, KLF4, LAP3, LGALS2, LGALS3BP, LRRFIP1, LSP1, LST1, LTA4H, LY6E, LYN, LYST, LYZ, MCL1, MIS18BP1, MS4A6A, MS4A7, MT-ATP6, MT-ATP8, MT-CO1, MT-CO2, MT-CO3, MT-CYB, MT-ND1, MT-ND2, MT-ND3, MT-ND4, MT-ND5, MT-ND6, MX1, MX2, MYO1F, MZB1, NACA, NAGK, NAMPT, NAP1L1, NBPF10, NCF2, NCOA4, NFKBIA, NLRP1, NOP53, NOTCH2, OAS2, OAS3, OGFRL1, OTOF, PABPC1, PABPC4, PARP9, PCBP2, PDIA4, PFDN5, PGK1, PILRA, PIM1, PLAC8, PLBD1, PLCB2, PLEKHO1, PNRC1, POU2F2, PPP1R15A, PSAP, PTP4A2, PTPN18, RACK1, RASSF2, RBM3, RCSD1, RGS2, RNASE1, RNASE2, RNF130, RNF213, RPL10, RPL10A, RPL11, RPL13, RPL13A, RPL15, RPL18, RPL19, RPL23, RPL3, RPL4, RPL5, RPL6, RPL7, RPL8, RPL9, RPLP0, RPS11, RPS13, RPS14, RPS2, RPS3, RPS3A, RPS4X, RPS5, RPS6, RPS9, RPSA2, RSAD2, RSRP1, RXRA, S100A12, S100A8, S100A9, SAMD9L, SAT1, SEL1L3, SELL, SEPTIN9, SERP1, SIGLEC1, SLC25A3, SLC25A5, SLC25A6, SLC2A3, SLC7A7, SMAP2, SOCS3, SOD2, SORL1, SPN, STAT1, STAT6, SULF2, TENT5C, TGFBI, TKT, TMEM176B, TMSB4X, TNFAIP2, TNFAIP3, TNFRSF1B, TPI1, TPT1, TSC22D3, TXNIP, TYMP, TYROBP, UBC, VASP, VCAN, VSIR, WASF2, XAF1, XBP1, ZDHHC7, ZFAND5, ZFP36, ZFP36L2, ZNF106, ZNF217

Column: media-6.xlsx-pbmc_NK-Unnamed_0
Caption: cell type for BAL samples, and 260 DEGs per cell type for PBMC samples.(Table S5,**S6**)
Genes (111): ADAR, ARL4C, BTG1, CD247, CD3D, CD3E, CD3G, CD8A, CIRBP, CTSW, CX3CR1, CXXC5, DIP2A, DTX3L, EEF1A1, EEF2, EIF2AK2, EIF4B, EPSTI1, ETS1, FCGR3A, FGFBP2, GBP1, GNLY, GZMB, H3-3B, HIPK2, HLA-DRB1, HLA-F, HSPA8, IFI44, IFI44L, IFI6, IFIT1, IFIT3, IGF2R, IL2RB, IL32, IL7R, ISG15, JAK1, KLF6, LGALS1, MATK, MT-ATP6, MT-ATP8, MT-CO1, MT-CO2, MT-CO3, MT-CYB, MT-ND1, MT-ND3, MT-ND4, MT-ND5, MT-ND6, MX1, MX2, MYOM2, NCOR2, NFKBIA, NOP53, OAS2, OAS3, PARP14, PARP9, PLEK, RACK1, RBM39, RPL10, RPL13, RPL13A, RPL18, RPL3, RPL4, RPL5, RPL7, RPLP0, RPS14, RPS2, RPS3, RPS3A, RPS4X, RPS5, RPS6, RPS9, RPSA2, RSAD2, RSRP1, RUNX3, S100A4, S100A8, S100A9, S100B, S1PR5, SAMD9, SAMD9L, SH2D1B, SLC25A6, SP100, SPON2, STAT1, SUN2, SYK, TMEM123, TNFAIP3, TRIM22, TSC22D3, TXNIP, VIM, XAF1, ZFP36L2

Column: media-6.xlsx-pbmc_CD4_T-Unnamed_0
Caption: cell type for BAL samples, and 260 DEGs per cell type for PBMC samples.(Table S5,**S6**)
Genes (128): ACTG1, ADAR, ARHGAP45, ARID5B, BCL2, CCNL1, CD69, CIRBP, DDX60, DTX3L, EEF1D, EEF2, EIF2AK2, EIF3L, EIF4B, EPSTI1, FOS, GOLGA8A, GOLGA8B, GPRIN3, H3-3B, HBB, HERC6, HLA-C, HLA-E, HLA-F, HSP90AA1, HSP90AB1, HSPA5, IFI16, IFI44, IFI44L, IFI6, IFIT1, IFIT3, IL6ST, IL7R, ISG15, ITGA4, KLF6, LDHB, LTB, LUC7L3, MAF, MT-ATP6, MT-ATP8, MT-CO1, MT-CO2, MT-CO3, MT-CYB, MT-ND1, MT-ND2, MT-ND3, MT-ND4, MT-ND5, MT-ND6, MX1, MX2, MYC, NFKBIA, NFKBIZ, NOP53, OAS1, OAS2, OAS3, PABPC1, PARP14, PARP9, PGGHG, PIM1, PRDM1, PTPRC, RACK1, RNF213, RPL10, RPL10A, RPL13, RPL13A, RPL18, RPL18A, RPL19, RPL3, RPL4, RPL5, RPL6, RPL7, RPL8, RPL9, RPLP0, RPLP2, RPS11, RPS14, RPS18, RPS2, RPS20, RPS27A, RPS3, RPS3A, RPS4X, RPS5, RPS6, RPS7, RPS9, RPSA, RPSA2, RSAD2, S100A8, SAMD9L, SLC2A3, SLFN5, SOCS3, SORL1, SP100, SRSF5, STAT1, STK17B, TMEM123, TNFAIP3, TNFSF10, TPT1, TRIM22, TSC22D3, TTN, TXNIP, UBALD2, XAF1, XBP1, ZFP36L2

Column: media-6.xlsx-pbmc_CD8_Memory_T-Unnamed_0
Caption: cell type for BAL samples, and 260 DEGs per cell type for PBMC samples.(Table S5,**S6**)
Genes (134): ACTB, ADAR, APOL6, BCL2, CAP1, CIRBP, CX3CR1, EEF1A1, EEF1B2, EEF1D, EEF2, EIF2AK2, EIF4B, EPSTI1, ETS1, FBL, FGFBP2, FGL2, FLNA, GIMAP7, GNLY, GNPTAB, GZMB, HBB, HLA-DRB1, HLA-F, HSP90AA1, HSP90AB1, HSPA8, HSPH1, IFI27, IFI44, IFI44L, IFI6, IFIT3, IL7R, ISG15, ITM2A, KLF6, KLRB1, LAG3, LGALS1, LTB, MT-ATP6, MT-ATP8, MT-CO1, MT-CO2, MT-CO3, MT-CYB, MT-ND1, MT-ND2, MT-ND3, MT-ND4, MT-ND5, MT-ND6, MX1, MX2, MYOM2, NACA, NFKBIA, NOP53, OAS2, OAS3, PABPC1, PAPOLA, PARP9, PLEK, PRF1, PTPRC, RACK1, RBL2, RNF213, RPL10, RPL10A, RPL11, RPL13, RPL13A, RPL15, RPL18, RPL18A, RPL19, RPL23, RPL27, RPL27A, RPL3, RPL31, RPL34, RPL4, RPL5, RPL6, RPL7, RPL7A, RPL8, RPL9, RPLP0, RPLP2, RPS11, RPS12, RPS14, RPS16, RPS18, RPS19, RPS2, RPS20, RPS23, RPS27A, RPS3, RPS3A, RPS4X, RPS5, RPS6, RPS8, RPS9, RPSA, RPSA2, RSAD2, S100A8, S100A9, SAMD9, SAMD9L, SLC25A6, SP100, STAT1, SUN2, TCF7, TNFAIP3, TPT1, TRIM22, TSC22D3, TXNIP, UBA52, XAF1, ZFP36L2, ZNF683

Column: media-6.xlsx-pbmc_Epithelium_Granulocytes-Unnamed_0
Caption: cell type for BAL samples, and 260 DEGs per cell type for PBMC samples.(Table S5,**S6**)
Genes (299): ABCA13, ACTB, ACTG1, ACTN1, ADAR, ADGRG1, AHNAK, AKAP13, AKAP17A, AKAP9, AKNA, ALOX5AP, ANKRD12, ANXA1, ANXA3, APLP2, APMAP, APOBR, APOL6, APP, ARAP2, ARG1, ARHGAP30, ARHGAP45, ARL4C, ARPC5, ATM, ATP2B4, B2M, B4GALT5, BASP1, BIN2, BPI, BPTF, BTG1, BTN3A1, BTN3A2, CALR, CAMP, CANX, CCDC88C, CCL5, CD247, CD3D, CD63, CD74, CDK6, CEACAM6, CEACAM8, CELF2, CEP78, CFL1, CHD2, CIRBP, CKAP4, CLK1, CORO1A, CPNE3, CREBBP, CRISP3, CSF3R, CX3CR1, CYBB, CYTH1, DDX17, DDX5, DDX60, DEFA1, DEFA1B, DEFA3, DEFA4, DOK2, DUSP1, DYSF, EEF1A1, EEF2, EFHD2, EIF2AK2, EMB, ENO1, ETS1, EVL, FCGR3A, FCN1, FGFBP2, FGR, FLNA, FPR1, FYN, GAPDH, GBP1, GCA, GNLY, GNPTAB, GOLGA8A, GRN, GSE1, GZMA, GZMB, GZMH, H3-3B, H4C3, HBA1, HBA2, HBB, HBD, HLA-B, HLA-C, HLA-E, HLA-F, HMGB2, HP, HSP90B1, IFI27, IFI44, IFI44L, IFI6, IFIT3, IGF2R, IL2RB, IL7R, IQGAP2, ISG15, ITGAL, ITGAM, ITGB2, JADE2, JAK1, JCHAIN, KLRD1, KMT2A, KMT2C, KMT2E, LBH, LCN2, LDHA, LITAF, LTA4H, LTF, LUC7L3, LYST, LYZ, MACF1, MACROH2A1, MAN1A2, MAPK1, MAPK14, MBP, MCEMP1, MEGF9, MKI67, MLLT6, MMP8, MNDA, MPO, MS4A3, MSRB1, MT-ATP6, MT-ATP8, MT-CO1, MT-CO2, MT-CO3, MT-CYB, MT-ND1, MT-ND2, MT-ND3, MT-ND4, MT-ND4L, MT-ND5, MT-ND6, MTSS1, MX1, MX2, MYB, MYBL1, MYC, MYL6, MYO1F, MZB1, NCF2, NCF4, NCOA4, NKG7, NLRP1, NOP53, NUCB2, NUCLEOLIN, OAS2, OAS3, OAZ1, PABPC1, PADI4, PARP8, PARP9, PCNT, PGD, PGLYRP1, PIP4K2A, PKM, PLBD1, PLEK, PLSCR1, PNRC1, POM121, PRF1, PRKCB, PRKCH, PRR5L, PRSS23, PSAP, PTP4A2, PTPRC, PTPRCAP, PYGL, RAB31, RACK1, RASA3, RASSF2, RASSF5, RBBP6, RBM39, RETN, RFLNB, RNASE2, RNF213, RPL10, RPL13, RPL13A, RPL18, RPL27A, RPL3, RPL31, RPL34, RPL4, RPL5, RPL7, RPL9, RPS11, RPS12, RPS14, RPS2, RPS20, RPS27, RPS3, RPS3A, RPS4X, RPS6, RPSA2, RSAD2, RSRP1, RTN3, RUNX3, S100A12, S100A8, S100A9, S100P, S1PR5, SAMD3, SELL, SERPINB1, SF3B1, SLFN5, SLPI, SORL1, SOX4, SPOCK2, SPON2, SRGN, SSR4, STAT1, STK10, STOM, SYNE1, SYNE2, TALDO1, TCN1, TENT5C, TGFBR3, TKT, TLN1, TMSB10, TNFRSF1B, TNRC6B, TRAF3IP3, TRIM22, TSPO, TXNIP, UBE2J1, UGCG, USP34, UTRN, VCAN, VIM, WDR26, WIPF1, XAF1, XBP1, ZEB2, ZFP36L2

Column: media-6.xlsx-pbmc_Neutrophils-Unnamed_0
Caption: cell type for BAL samples, and 260 DEGs per cell type for PBMC samples.(Table S5,**S6**)
Genes (536): ABHD2, ABTB1, ACAP2, ACSL1, ACTN1, ADAM8, ADAR, ADIPOR1, ADM, AHNAK, AIF1, ALDOA, ALOX5, ALPL, ANKLE2, ANP32A, ANPEP, ANXA1, ANXA3, APBB1IP, APOL6, AQP9, ARAP1, ARHGAP25, ARHGDIB, ARHGEF40, ARL4C, ARLN, ARPC5, ATOSA, ATP5F1B, ATP6AP1, ATP6V0B, B2M, BASP1, BAZ1B, BAZ2B, BCL2A1, BOD1L1, BST1, BTG1, BTG2, BTN3A2, C19orf38, C5AR1, CAP1, CAPN2, CARD16, CCDC88B, CCDC88C, CCL5, CCND2, CCNY, CCR1, CD14, CD36, CD38, CD3D, CD44, CD53, CD55, CD74, CD93, CDC42EP3, CDV3, CFD, CFL1, CFLAR, CHI3L1, CIRBP, CKAP4, CKLF, CLEC4D, CLEC7A, CLU, CMPK2, CMTM2, CNPY3, CORO1A, CPPED1, CR1, CSF2RB, CSF3R, CSGALNACT2, CST7, CTDSP2, CTSH, CXCL8, CXCR1, CXCR2, CYBB, CYBC1, CYP1B1, CYP4F3, CYRIB, CYSTM1, CYTH1, CYTH4, DCAF12, DDX3X, DDX5, DDX60, DDX60L, DOCK5, DOK3, DUSP1, DUSP6, DYSF, ECE1, EEF1A1, EEF2, EFHD2, EGR1, EIF1, EIF2AK2, EMILIN2, EML4, EPSTI1, ETS1, EVI2B, F5, FBXL5, FCER1G, FCGR1A, FCGR2A, FCGR3A, FCGR3B, FCGRT, FCN1, FFAR2, FGR, FKBP5, FLOT1, FOS, FOSB, FPR1, FRAT2, FTL, FUS, FYB1, FYN, G0S2, GADD45B, GBP1, GBP2, GBP4, GBP5, GCA, GIMAP4, GLRX, GLUL, GMFG, GMIP, GNAI2, GNAQ, GNLY, GRK2, GYG1, GZMA, GZMB, H1-4, H3-3A, HBA1, HBA2, HBB, HCK, HELZ2, HERC5, HERC6, HLA-C, HLA-DPA1, HLA-DPB1, HLA-DRA, HLA-DRB1, HLA-E, HMGB2, HNRNPA1, HNRNPDL, HNRNPK, HNRNPU, HSD17B11, HSPA1A, HSPA5, HSPA6, ICAM3, ID2, IDS, IER2, IFI16, IFI27, IFI44, IFI44L, IFI6, IFIH1, IFIT1, IFIT2, IFIT3, IFIT5, IFITM1, IFITM2, IFITM3, IGF2R, IGSF6, IKZF1, IL17RA, IL1RN, IL32, IL4R, IL6R, IMPDH1, INKA2, IQGAP1, IRF1, IRF2, ISG15, ITGAX, ITM2B, ITPK1, JAK3, JAML, JARID2, JMJD1C, JUN, JUNB, JUND, KCNJ15, KDM5A, KDM6B, KLRD1, KMT2C, LAMTOR4, LAP3, LAPTM5, LAT2, LDHA, LIMK2, LITAF, LMNB1, LNPEP, LRG1, LSP1, LST1, LTB, LUC7L3, LY6E, LYN, MAPK14, MAPRE1, MARCKS, MARF1, MBNL1, MBOAT7, MBP, MCEMP1, MCTP2, MEF2A, MIDN, MKNK1, MME, MMP25, MMP9, MNDA, MSL1, MSRB1, MT-ATP6, MT-CO1, MT-CO2, MT-CO3, MT-CYB, MT-ND1, MT-ND2, MT-ND3, MT-ND4, MT-ND5, MT-ND6, MX1, MX2, MXD1, MYO1F, MYO9B, NABP1, NACA, NADK, NAIP, NAMPT, NAP1L1, NBN, NBPF10, NBR1, NCF1, NCF2, NCF4, NCOA4, NFE2, NFKBIZ, NIBAN1, NINJ1, NIPBL, NKTR, NLRP1, NMI, NT5C3A, NUCLEOLIN, OAS1, OAS2, OAS3, OASL, OAZ1, OGA, OGFRL1, PABPC1, PADI4, PARP12, PARP14, PARP9, PBXIP1, PCBP2, PFKFB3, PGD, PHC2, PHF11, PHF21A, PHF3, PICALM, PIK3AP1, PILRA, PIM1, PKM, PLAC8, PLAUR, PLBD1, PLEK, PLEKHB2, PLEKHG3, PLEKHO1, PLSCR1, PNRC1, PPIG, PPP1R15A, PPP1R3B, PPP4R2, PREX1, PRF1, PROK2, PRR13, PSAP, PSME1, PTAFR, PTEN, PTMA, PTP4A2, PYGL, QPCT, R3HDM4, RAB3D, RAC1, RAC2, RACK1, RALB, RASSF2, RB1CC1, RESF1, RGL4, RGS2, RHOA, RHOG, RIGI, RIPOR2, RNF10, RNF13, RNF213, RPH3A, RPL10A, RPL11, RPL13, RPL13A, RPL14, RPL15, RPL18, RPL18A, RPL19, RPL23, RPL27, RPL27A, RPL3, RPL31, RPL34, RPL35A, RPL37A, RPL4, RPL5, RPL7, RPL7A, RPL8, RPL9, RPLP0, RPLP1, RPLP2, RPS11, RPS12, RPS13, RPS14, RPS16, RPS17, RPS19, RPS2, RPS20, RPS21, RPS23, RPS24, RPS25, RPS27, RPS27A, RPS29, RPS3, RPS4X, RPS5, RPS6, RPS7, RPS8, RPSA, RPSA2, RSAD2, RTN3, RXRA, S100A11, S100A12, S100A6, S100A8, S100A9, S100P, SAMD9, SAMD9L, SAMHD1, SAMSN1, SARAF, SDCBP, SEC14L1, SELL, SELPLG, SERINC1, SERPINB1, SERPING1, SETX, SF3B2, SH3GLB1, SHISA5, SHOC2, SIGLEC10, SIRPB1, SLA, SLAMF7, SLC25A37, SLC25A6, SLC2A3, SLC44A2, SLU7, SMAP2, SMCHD1, SOCS3, SOD2, SORL1, SP100, SP110, SPI1, SPTBN1, SRGN, SRPK1, SRPK2, SRRM2, SRSF5, STAG2, STAT1, STAT2, STAT5B, STEAP4, STK4, STX3, SULF2, SVIL, SYNE2, TAGLN2, TALDO1, TAP1, TGOLN2, THEMIS2, TKT, TLE3, TLR2, TLR6, TM9SF2, TMBIM6, TMEM123, TMEM154, TMSB10, TMX4, TNFAIP2, TNFRSF10C, TNFRSF1B, TNFSF10, TPT1, TRA2B, TREM1, TRIM22, TRIM25, TRIM38, TSC22D3, TUT7, TXNIP, TYMP, TYROBP, UBA52, UBE2B, UBE2J1, UBE2R2, UBR2, UPF1, UPP1, USP15, UTRN, VAPA, VCAN, VMP1, VNN2, VSIR, WNK1, WSB1, XAF1, XPO6, YPEL3, YWHAZ, YY1, ZBP1, ZFP36L1, ZFP36L2, ZNF106

Column: media-6.xlsx-pbmc_Plasmablasts-Unnamed_0
Caption: cell type for BAL samples, and 260 DEGs per cell type for PBMC samples.(Table S5,**S6**)
Genes (344): AARS1, ADAM19, ADAR, AHNAK, AKAP13, ANXA1, ARID4B, ARL4C, ATF4, ATM, ATP2A2, ATP5F1A, ATP5F1B, ATP5F1E, ATP5MC1, ATP5MC3, ATP5PF, B4GALT1, BCL11B, BIN2, BTF3, BTG1, BUB1, CALM1, CALR, CALU, CANX, CCL5, CCND2, CCR2, CCT2, CCT3, CCT8, CD247, CD38, CD52, CD74, CHCHD2, CHD2, CHD3, CIRBP, CKAP4, CLIC4, CLPTM1L, CLTC, COPA, COPB2, COX7A2, CPEB4, CRELD2, CTSH, CYTH1, DDOST, DDX17, DDX5, DENND5B, DERL1, DNAJB11, DNAJC3, EAF2, EDEM1, EEF1A1, EFHD2, EIF1, EIF2AK2, EIF4G1, EIF4G2, ELL2, ENO1, ENTPD1, EPRS1, ERLEC1, ETS1, EVL, FCGR3A, FCRL5, FGFBP2, FKBP11, FLNA, FNBP1, FNDC3A, FNDC3B, FTH1, FYB1, FYN, GIMAP7, GNAS, GNL3, GNLY, GOLGA8A, GOLGA8B, GZMH, H1-2, H1-3, H1-5, H2AZ1, H3-3B, H4C3, HBA2, HBB, HDLBP, HERPUD1, HLA-B, HLA-C, HLA-E, HLA-F, HM13, HSP90B1, HSPA13, HSPA5, HSPD1, HYOU1, IARS1, IDH2, IFI27, IFI44, IFI44L, IFI6, IFIT3, IL2RB, IL6ST, IL7R, IRF4, ISG15, ISG20, ITGAL, ITGB2, ITM2C, JAK1, JCHAIN, KDELR2, KLF6, KMT2E, LAMC1, LAP3, LAPTM5, LCP1, LDHA, LITAF, LMAN1, LMAN2, LRRC59, LRRFIP1, LTB, MACF1, MAGT1, MAN1A1, MANF, MBP, MCM4, MKI67, MLEC, MLLT6, MSN, MT-ATP6, MT-CO1, MT-CO2, MT-CO3, MT-CYB, MT-ND3, MT-ND4, MT-ND5, MT-ND6, MTDH, MX1, MYBL2, MYDGF, MYH9, MYL12A, MZB1, NCOA3, NKTR, NME1, NOMO1, NOP53, NRDC, NUCB2, OAS2, OAS3, ODC1, OS9, P4HB, PABPC1, PARP1, PARP8, PARP9, PDIA3, PDIA4, PDIA6, PFDN5, PFN1, PGGHG, PIK3R1, PIM2, PIP4K2A, PLPP5, PNRC1, POU2AF1, PPA1, PRDM1, PRDX4, PRF1, PRKCB, PRKCH, PSMB6, PSMD2, PSME2, PTPRC, RASGRP2, RB1, RESF1, RHOB, RPL10, RPL11, RPL13, RPL13A, RPL14, RPL18, RPL19, RPL21, RPL22, RPL23A, RPL3, RPL30, RPL31, RPL32, RPL34, RPL4, RPL6, RPL7, RPL9, RPLP2, RPN1, RPN2, RPS12, RPS14, RPS18, RPS2, RPS20, RPS23, RPS27, RPS27A, RPS28, RPS29, RPS3, RPS3A, RPS4X, RPS6, RPS9, RRBP1, RRM2, RSAD2, RSRP1, RUNX3, S100A6, S100A8, S100A9, S1PR5, SAMD9L, SDF2L1, SDF4, SEC11C, SEC13, SEC14L1, SEC24A, SEC24D, SEC31A, SEC61A1, SEC61B, SEC62, SEC63, SEL1L, SEL1L3, SERP1, SGK1, SHCBP1, SLAMF7, SLFN5, SMC4, SND1, SORL1, SPCS3, SPN, SPOCK2, SPON2, SRP54, SRP72, SRPRA, SRPRB, SRSF11, SRSF5, SSR1, SSR3, SSR4, ST6GAL1, STAT1, STK10, STT3A, STT3B, SUB1, SYNE1, SYNE2, TBC1D1, TBC1D10C, TCF7, TENT5C, TM9SF2, TM9SF3, TMC8, TMED10, TMED2, TMED9, TMEM258, TMSB10, TMSB4X, TNFSF10, TNRC6B, TOP1, TOP2A, TP53INP1, TPD52, TPT1, TRAF3IP3, TRAM1, TRAM2, TRIB1, TSC22D3, TXNDC11, TXNIP, TYROBP, UAP1, UBE2J1, UQCRH, USO1, UTRN, VCAN, VCP, WARS1, XAF1, XBP1, XRCC5, YWHAE, ZAP70, ZFP36L2

Column: media-6.xlsx-pbmc_Naive_B-Unnamed_0
Caption: cell type for BAL samples, and 260 DEGs per cell type for PBMC samples.(Table S5,**S6**)
Genes (95): AHNAK, ARL6IP5, BANK1, BCAS4, BIRC3, BTG1, CD69, CD79A, CD79B, COTL1, EEF1A1, EEF1D, EEF2, EIF4B, ETS1, FCGR3A, FCMR, FCN1, FCRL3, FOS, GNLY, HLA-C, HLA-DPB1, HLA-DQB1, HLA-E, HLA-F, IFI27, IFI44L, IFITM3, IRF1, LTB, LYZ, MS4A1, MT-ATP6, MT-CO1, MT-CO2, MT-CO3, MT-CYB, MT-ND1, MT-ND4, MT-ND5, MT-ND6, MX1, NOP53, PABPC1, PLEK, PSAP, PTPRC, PTPRCAP, RACK1, RGS2, RPL10, RPL10A, RPL13A, RPL18, RPL18A, RPL3, RPL4, RPL5, RPL6, RPL7, RPL9, RPLP0, RPS11, RPS14, RPS18, RPS2, RPS20, RPS3, RPS3A, RPS4X, RPS5, RPS6, RPS9, RPSA, RPSA2, S100A8, S100A9, SAMD9L, SAMHD1, SLC25A6, SNX2, SPIB, SRSF5, STAT1, STK4, SYNE2, TLR10, TPT1, TSC22D3, TXNIP, TYMP, TYROBP, VCAN, XAF1

Column: media-6.xlsx-pbmc_CD8_T-Unnamed_0
Caption: cell type for BAL samples, and 260 DEGs per cell type for PBMC samples.(Table S5,**S6**)
Genes (244): ACTG1, ADAM19, ADAR, ADGRG1, AHNAK, AHSA1, AKNA, ARL4C, ARPC1B, ARPC2, ATP5F1A, ATP5F1B, ATP5F1E, B2M, BCAS4, BIN2, BUB1, CACYBP, CALR, CALU, CANX, CBX5, CCNA2, CCND2, CCR2, CCT2, CCT3, CCT5, CCT8, CD247, CD38, CD52, CD8A, CFL1, CHORDC1, CIRBP, CLPTM1L, CLTC, COPB2, COTL1, CRELD2, CYBA, DDX21, DEK, DNAJA1, DNAJB11, EFHD2, EIF1, EIF2AK2, EIF4B, EIF4G1, ELL2, ENO1, EPB41, EPSTI1, ETF1, ETS1, FCGR3A, FGFBP2, FNBP1, FUBP1, GIMAP7, GNL3, GNLY, GPRIN3, GSPT1, GZMA, GZMB, H1-2, H1-3, H2AC13, H4C3, HBB, HDLBP, HERC5, HLA-A, HLA-B, HLA-C, HLA-E, HLA-F, HMGA1, HNRNPUL1, HSP90AA1, HSP90AB1, HSP90B1, HSPA4, HSPA5, HSPA8, HSPD1, HSPH1, HYOU1, IFI27, IFI44, IFI44L, IFI6, IFIH1, IFIT1, IFIT3, IKZF2, IL32, IPO7, IRF4, ISG15, ISG20, ITGA4, ITGAM, ITGB2, ITM2C, JAK1, JCHAIN, LAG3, LARP1, LCK, LDHA, LDHB, LGALS1, LIG1, LITAF, LMAN1, MACF1, MAN1A1, MANF, MCM6, MLEC, MLLT6, MT-ATP6, MT-ATP8, MT-CO1, MT-CO2, MT-CO3, MT-CYB, MT-ND4, MT-ND5, MT-ND6, MTDH, MX1, MX2, MYBL2, MYDGF, MYH9, MYO1F, MYOM2, MZB1, NAA15, NHERF1, NME1, NOLC1, NOP56, OAS1, OAS2, OAS3, PAICS, PARP14, PARP9, PDIA4, PDIA6, PIM2, POU2AF1, PPIA, PPP1R12A, PRDM1, RAD21, RBM3, RIPOR2, RPL13A, RPL14, RPL18, RPL3, RPL6, RPL7, RPL7A, RPL8, RPL9, RPLP0, RPS11, RPS14, RPS18, RPS2, RPS3, RPS3A, RPS4X, RPS5, RPS6, RPSA, RPSA2, RRBP1, RRM2, RSAD2, RUNX3, S100A8, S100A9, S100B, S1PR5, SAMD9L, SEC11C, SEC61A1, SEL1L, SEL1L3, SEPTIN9, SET, SLAMF7, SLC25A6, SLC44A2, SMC2, SND1, SORL1, SP100, SPCS3, SPOCK2, SPON2, SSR1, SSR3, STAT1, STAT3, STIP1, STMN1, STT3B, SYNE1, SYNE2, TAP1, TCP1, TENT5C, TKT, TMSB4X, TOP1, TPI1, TRAM1, TRAM2, TUBA1A, TXNIP, TYROBP, UBE2J1, UCP2, UQCRC1, UTRN, VCAN, WARS1, XAF1, XBP1, XRN1, YWHAE, ZAP70, ZEB2, ZFP36L2

Column: media-6.xlsx-pbmc_Int_MoMa-Unnamed_0
Caption: cell type for BAL samples, and 260 DEGs per cell type for PBMC samples.(Table S5,**S6**)
Genes (186): ACTB, ACTG1, ADAR, ANXA1, ANXA2, APLP2, ARID5B, ARPC5, BTG1, CALR, CANX, CAP1, CCDC88C, CCNL1, CCR2, CD14, CD36, CDC42EP3, CHD3, CIRBP, CKAP4, CLU, CTSB, CTSD, CTSS, CYBB, CYP1B1, DDX17, DTX3L, DYSF, EEF2, EIF2AK2, ENO1, EPSTI1, EVL, FCGR3A, FCN1, FGL2, FOXP1, FPR1, FTL, GAPDH, GIMAP7, GNS, GOLGA8A, GOLGA8B, GPX1, GRN, H3-3B, H4C3, HBB, HLA-F, HSP90AA1, HSP90B1, HSPA5, IFI16, IFI27, IFI44, IFI44L, IFI6, IFIT3, IFITM3, IL6ST, IL7R, IQGAP1, ISG15, ITGB2, JCHAIN, KCTD12, KMT2A, LAP3, LCP1, LDHA, LDHB, LGALS1, LTB, LUC7L3, LYZ, MACROH2A1, MKI67, MNDA, MPEG1, MT-ATP6, MT-ATP8, MT-CO1, MT-CO2, MT-CO3, MT-CYB, MT-ND1, MT-ND2, MT-ND3, MT-ND4, MT-ND5, MT-ND6, MX1, MX2, MYL6, MYLIP, NAP1L1, NCF2, NFKBIA, NKTR, NOP53, OAS2, OAS3, PARP9, PDIA4, PDIA6, PGD, PIK3AP1, PIK3IP1, PIM1, PKM, PLAC8, PLBD1, PLEK, PNISR, PRF1, PSAP, RACK1, RASGRP2, RHOA, RNASE2, RNF213, RPL11, RPL13, RPL13A, RPL18, RPL19, RPL22, RPL3, RPL31, RPL34, RPL4, RPL5, RPL7, RPLP2, RPS14, RPS2, RPS20, RPS23, RPS27A, RPS3, RPS3A, RPS4X, RPS5, RPS6, RPS9, RSAD2, RSRP1, S100A12, S100A4, S100A6, S100A8, S100A9, SAMHD1, SELL, SERPINA1, SERPINB1, SLC2A3, SLFN5, SOCS3, SORL1, SRGN, SRRM2, SRSF5, TALDO1, TCF7, TKT, TMC8, TNFAIP3, TPM3, TPT1, TSC22D3, TSPO, TTN, TXNIP, TYMP, TYROBP, UBE2J1, VCAN, VIM, XAF1, XBP1, YWHAZ, ZFP36L2

Column: media-6.xlsx-pbmc_Plasmacytoid_Dendritic-Unnamed_0
Caption: cell type for BAL samples, and 260 DEGs per cell type for PBMC samples.(Table S5,**S6**)
Genes (423): ACAP2, ACTG1, ADA2, ADAR, ADI1, AFTPH, AHCY, AHNAK, ALCAM, ALOX5AP, ANTXR2, ANXA11, AP1S2, AP2B1, ARHGAP45, ARL4C, ARPC1B, ASB8, ATOSA, ATP2B4, ATP5PB, ATP8B2, B2M, BCAS4, BCL11A, BDP1, BICD2, BIRC6, BNIP2, BRI3, BRK1, BSG, BST2, BTK, C12orf75, CACYBP, CALR, CAP1, CBFA2T3, CCAR1, CCDC50, CCDC69, CCNI, CCNL1, CD38, CD4, CD74, CDC37, CDC42SE2, CDC50A, CDC5L, CDK2AP2, CERT1, CIRBP, CLEC4C, CLIC3, CLK1, CLTC, CMTM3, CMTR1, CNTRL, COMMD6, COPB2, COPZ1, COX4I1, CREB3L2, CREBRF, CRIP1, CSF2RB, CST3, CUEDC1, CXCR4, CXXC5, CYBA, CYBB, CYC1, CYFIP2, DAB2, DCTN1, DDI2, DDX46, DDX6, DERL3, DNAJC7, DNASE1L3, DNTTIP1, DPP7, DR1, DTX3L, DUSP5, DYNLL1, EDF1, EEF1B2, EID1, EIF1, EIF2AK2, EIF3H, ENPP2, ENY2, EP300, EPSTI1, ERP29, ETS1, ETV6, FAU, FBH1, FBXO6, FBXW5, FCER1G, FCGRT, FGL2, FKBP15, FLOT1, GBF1, GGNBP2, GLIPR1, GLUL, GNAI2, GNB1, GNL3, GOLGA8A, GPR183, GRN, GRSF1, GSN, GTF2A1, GTF2I, GUK1, GZMB, H3-3B, HDGF, HERPUD1, HIVEP1, HLA-A, HLA-B, HLA-C, HLA-DQA1, HLA-DQB1, HMBOX1, HMGN1, HNRNPD, HP1BP3, HSH2D, HSP90AB1, HSPA5, HSPA8, IFI16, IFI27, IFI44, IFI44L, IFIT3, IFITM2, IL6ST, IL7R, INPP4A, IQSEC1, IRF4, ISCU, ISG15, ISG20, ITGB2, ITGB7, ITM2C, ITPR2, IVD, JCHAIN, JUN, KCTD12, KCTD19, KCTD5, KDELR2, KDM5A, KLF9, KPNB1, KRT5, LAMP5, LARP1, LARP4B, LARS1, LBR, LCP1, LGMN, LITAF, LMNB2, LONP2, LRPPRC, LTAP1, LYZ, MACROH2A1, MAPKAPK2, MBP, MCL1, MIS18BP1, MORF4L1, MS4A6A, MT-ATP6, MT-ATP8, MT-CO1, MT-CO2, MT-CO3, MT-CYB, MT-ND4, MT-ND5, MT-ND6, MTCH2, MX1, MX2, MXD4, MYCBP2, MYH9, MYL12B, N4BP2L2, NADK, NCF1, NCLN, NCOR1, NFKBIA, NIBAN3, NKTR, NOL8, NOTCH2, NPC2, NRP1, NUFIP2, OAS2, OAZ1, PABPC1, PAK1, PAK2, PANK3, PAPOLA, PARP14, PARP9, PARVB, PAXX, PCBP2, PCNT, PDE4DIP, PDIA6, PFDN5, PFKFB2, PHEX, PICALM, PIK3CD, PIK3CG, PIM1, PLAC8, PLAUR, PLD4, PLXNB2, PMEPA1, PNISR, POP5, PPHLN1, PPIG, PPP1CB, PPP1R14B, PRKAR1A, PRXL2A, PSAP, PSMB4, PSMB9, PSMC5, PSMD3, PSME3IP1, PTGDS, PTGES3, PTP4A2, PTPRS, PUM3, RAC2, RACK1, RAF1, RASSF2, RBBP6, RBM3, REST, RFLNB, RHOA, RPA2, RPL10, RPL12, RPL15, RPL19, RPL23, RPL23A, RPL3, RPL34, RPL37A, RPL4, RPL5, RPL6, RPL7, RPL7A, RPL9, RPLP0, RPLP2, RPS18, RPS2, RPS21, RPS27A, RPS3, RPS3A, RPS4X, RPS5, RPS6, RPSA, RPSA2, RSAD2, RSL1D1, RSRP1, RUFY4, RUNX1, RWDD1, S100A6, S100A8, S100A9, SAMD9L, SAMHD1, SAP18, SBNO1, SCAF11, SCAMP5, SCN9A, SCP2, SEC31A, SEC61A1, SEC62, SELL, SELPLG, SEMA5A, SEPTIN9, SERP1, SERPINB9, SERPINF1, SETBP1, SF3B1, SFT2D2, SH3KBP1, SHTN1, SKAP2, SLAMF7, SLC25A6, SLC38A10, SMDT1, SMIM14, SMIM15, SND1, SNRNP70, SNU13, SNX18, SNX3, SORL1, SOX4, SP100, SPIB, SREBF2, SRP14, SRRM2, STAT1, STK4, SUB1, SYNCRIP, TAGLN2, TAOK1, TAP1, TAPBP, TBC1D4, TBCB, TCF4, TCL1A, TES, TEX2, TFRC, TGFBI, TGOLN2, TLK1, TMEM109, TMSB4X, TMX3, TNFAIP3, TNFAIP8, TNFSF10, TNKS2, TNPO1, TNRC6A, TPM2, TPM4, TRAF3IP3, TRANK1, TRIM22, TRIP12, TRIR, TSPAN13, TSPYL2, TYMP, TYROBP, UBE2E3, UBP1, UBR4, UBXN4, UCP2, UGGT1, UNC93B1, USO1, VAMP8, VAV1, VEGFB, VEZF1, VIM, VPS28, XAF1, XBP1, XPO1, YOD1, YPEL5, ZBTB10, ZC3H11A, ZC3H13, ZFP36L2, ZFR, ZKSCAN1, ZMIZ1

Column: media-6.xlsx-pbmc_Treg-Unnamed_0
Caption: cell type for BAL samples, and 260 DEGs per cell type for PBMC samples.(Table S5,**S6**)
Genes (193): ACTB, ACTG1, ADAM19, ADAR, ARHGAP45, ARID5B, B2M, B4GALT1, BCAS4, CALM1, CAP1, CCL5, CCM2, CCND2, CCNI, CCNL2, CCR5, CD28, CD38, CD69, CD8A, CRIP1, CTLA4, CX3CR1, DDX60, DTX3L, EEF1A1, EEF1B2, EEF2, EIF1, EIF2AK2, EIF3C, EIF3H, EIF3L, EIF4B, EPSTI1, FCMR, FNBP1, FUS, GIMAP4, GOLGA8A, GOLGA8B, GPRIN3, GZMH, HBB, HERC5, HERC6, HLA-B, HLA-C, HLA-E, HLA-F, HSP90AA1, HSP90AB1, HSPA5, HSPH1, IFI16, IFI27, IFI44, IFI44L, IFI6, IFIT1, IFIT3, IFITM2, IKZF3, IL6ST, IQGAP1, ISG15, ITGB1, KIF2A, KLF13, KLF6, KLRB1, LAG3, LDHB, LTB, LUC7L3, LY6E, MBNL1, MCL1, MT-ATP6, MT-ATP8, MT-CO1, MT-CO2, MT-CO3, MT-CYB, MT-ND1, MT-ND2, MT-ND3, MT-ND4, MT-ND5, MT-ND6, MX1, MX2, N4BP2L2, NLRP1, NOP53, OAS1, OAS2, OAS3, OGT, PABPC1, PARP14, PARP9, PELI1, PIK3IP1, PIM1, PLEK, PRDM1, PRKCB, PSME1, RAC2, RACK1, RGS1, RNF213, RPL10, RPL10A, RPL11, RPL13, RPL13A, RPL15, RPL18, RPL18A, RPL19, RPL23, RPL3, RPL31, RPL32, RPL34, RPL4, RPL5, RPL6, RPL7, RPL7A, RPL8, RPL9, RPLP0, RPLP1, RPLP2, RPS11, RPS14, RPS15, RPS18, RPS2, RPS20, RPS23, RPS25, RPS27A, RPS3, RPS3A, RPS4X, RPS5, RPS6, RPS8, RPS9, RPSA, RPSA2, RSAD2, S100A4, S100A8, S100A9, SAMD9, SAMD9L, SARAF, SELL, SEPTIN6, SH3BGRL3, SH3KBP1, SLC25A6, SLC2A3, SLFN5, SP100, SPTAN1, SRGN, SRSF5, STAT1, TACC1, TENT5C, TIGIT, TMEM123, TMSB4X, TNFRSF1B, TPT1, TRIB1, TRIM22, TTN, TXNIP, UBA52, UBC, UCP2, XAF1, XBP1, ZCCHC2, ZZEF1

Column: media-6.xlsx-pbmc_Myeloid_Dendritic-Unnamed_0
Caption: cell type for BAL samples, and 260 DEGs per cell type for PBMC samples.(Table S5,**S6**)
Genes (299): ACTG1, ADA2, ADAR, ADD3, AHNAK, ALDH2, ANXA1, AOAH, AP1S2, APOBR, AREG, ARHGAP30, ARHGAP9, ARL4C, ARL6IP5, ATF4, ATM, ATP2B1, BIRC3, BRD2, C1orf162, CALM2, CALR, CAMK1D, CAPZA1, CBX5, CCNI, CD1C, CD1D, CD4, CD74, CD83, CD86, CD93, CDKN1A, CDKN2D, CEBPD, CFP, CHD1, CLEC10A, CLIC2, CNPY3, COTL1, CPNE1, CPVL, CRIP1, CRTAP, CST3, CTSS, CUL1, CXCR4, DDX17, DDX5, DNAJC15, DTX3L, DUSP1, EEF1A1, EEF1B2, EEF1D, EEF2, EIF1, EIF2AK4, EIF3A, EIF3C, EIF3D, EIF3H, EIF3K, EIF3L, EIF4B, EPSTI1, ERAP2, ERP29, EVI2B, EXOC3, EZR, FCER1A, FCGRT, FCN1, FOS, FOSB, GBP1, GRN, GSN, H3-3B, HADHA, HLA-DMA, HLA-DMB, HLA-DOA, HLA-DPA1, HLA-DPB1, HLA-DQA1, HLA-DQA2, HLA-DQB1, HLA-DQB2, HLA-DRA, HLA-DRB1, HLA-DRB5, HLA-F, HMGN2, HP1BP3, HSP90AB1, HSPA5, ID2, IDS, IER2, IFI16, IFI27, IFI44, IFI44L, IFI6, IFIT3, IFITM2, IFITM3, IL10RA, IRF1, IRF8, ISG15, ITGAX, JAML, JCHAIN, JUN, JUNB, KCTD20, KLF10, KLF4, KLF6, KLF9, LAP3, LDHA, LGALS2, LMNB1, LRRFIP1, LST1, LY6E, LYST, LYZ, MAP3K8, MCL1, METTL9, MKI67, MLXIP, MPEG1, MS4A1, MS4A6A, MT-ATP6, MT-CO1, MT-CO2, MT-CO3, MT-ND4, MT-ND6, MX1, MX2, MYCBP2, NACA, NAGA, NAGK, NAIP, NAP1L1, NFKB1, NIBAN1, NOP53, NR4A2, OAS2, OAS3, OGA, OGFRL1, OTOF, PABPC1, PARP9, PDIA4, PEA15, PHF21A, PHIP, PIM1, PLAC8, PNISR, PNRC1, PPA1, PRMT2, PSAP, PSMB9, PSME2, PTGER4, PTP4A2, PTPN18, PTPRC, RAB11FIP1, RAB31, RACK1, RALB, RAP1A, RASSF4, RBM3, RBM39, RGS2, RIN3, RNASE2, RNASE6, RNF213, RPL10, RPL10A, RPL11, RPL13, RPL13A, RPL15, RPL18, RPL18A, RPL23, RPL24, RPL27, RPL27A, RPL3, RPL31, RPL38, RPL4, RPL5, RPL6, RPL7, RPL7A, RPL9, RPLP0, RPN1, RPS11, RPS12, RPS14, RPS18, RPS2, RPS20, RPS23, RPS24, RPS27A, RPS3, RPS3A, RPS4X, RPS4Y1, RPS5, RPS6, RPS7, RPS8, RPS9, RPSA, RPSA2, RSRP1, RTN1, S100A11, S100A8, S100A9, S100B, SAMD9L, SAT1, SCRN1, SEPHS2, SERINC3, SERP1, SLC25A5, SLC25A6, SLC2A3, SLC30A1, SOCS3, SON, SRRM2, SRRT, SRSF11, STAT1, STK10, STK17B, SULF2, SYK, SYNGR2, TAGLN2, TAP1, TAP2, TBC1D9, TGFBI, THBD, TIMP2, TKT, TMSB10, TMSB4X, TNFAIP2, TNFRSF14, TNFRSF1B, TPR, TPT1, TRIM22, TRIR, TSC22D3, TTC3, TXNIP, TYMP, UBA52, UBE2J1, VCAN, VEZF1, VIM, XAF1, YPEL5, ZC3H13, ZFP36L1

Column: media-10.xlsx-M1_MoMa-Unnamed_0
Caption: of BAL, while MALAT1 showed 100% agreement in validation of PBMCs (Table S8,S9 & **S10**)
Genes (5): CTSB, IFIT1, IFIT3, MX1, NFKBIA
